Paper: PMC13088843
Gene lists read by software from the paper's tables and supplementary files (Rummagene). Names were converted to human gene symbols, whatever the organism studied; row order is not kept.

Column: 12943_2026_2638_MOESM3_ESM.xlsx-sig_UP_genes-Geneid
Genes (111): A4GALT, ABCA1, ABCB11, AFP, AGTR1, ANKRD1, ANKRD33B, ANO1, ANXA8, ARHGAP33, ASIC1, BOC, CACNA2D3, CCDC146, CCDC148, CCDC190, CCN1, CDKL3, CFAP70, CLDN1, CYB5R2, CYP2W1, DHRS9, DIRAS2, DISP1, DNAH11, DOCK3, DUSP10, EDN1, FA2H, FAM110B, FAM187A, FAT4, FBXO36, FGF11, FNBP1, GCKR, GCNT4, GPRC5B, H1-2, H2AC18, H2AC6, H2BC11, H2BC15, H2BC5, H4C14, HABP4, HDAC9, HES2, HLX, HMCN1, HSD17B14, IGSF10, KDR, KLRG1, KPNA5, LIPC, LSMEM1, MAST1, MUC6, MYL9, NAT16, NEB, NFKB2, NIPAL1, NPAS1, NPC1L1, NR4A1, OSR1, OTUD1, PAG1, PARD6B, PGM5, PLCXD2, PLK2, PLXNC1, POTEI, PPP1R3B, PRDM1, PRTG, RASGEF1B, RASGRP3, RBM15, RGL1, RPTN, SHISA2, SLAMF7, SLC16A6, SLC19A3, SLC9A4, SLIT2, SOCS2, SOX5, SPDYE2, SULT1C2, TBC1D3, TCF21, TFEC, TFPI2, THBS1, TLCD4, TMCC3, TOX, UCP3, WNT10B, XKR8, ZNF267, ZNF490, ZNF704, ZNF784, ZNF804A
